Source: Rummagene, which extracts columns of genes from supplementary tables. Genes are given as human symbols even where the study used another organism, and not in the table's order.

Genes (14): COQ6, YARS2, TMEM70, SURF1, DGUOK, SARS2, MPV17, UQCC2, BCS1L, COQ2, COQ9, SUCLA2, PDSS2, COQ8B
Column: v1.xml-Table_3-Category

Paper: PMC5469549
